Paper: PMC9976538
Source: Rummagene, which extracts columns of genes from supplementary tables. Genes are given as human symbols even where the study used another organism, and not in the table's order.

Column: 13148_2023_1447_MOESM1_ESM.docx-1-Nearby_Gene
Caption: Adult survivors of childhood cancer from the SJLIFE study [**1**]  Additional file 1. Supplementary Information
Genes (25): ABCG1, ACSBG1, AXIN1, AXIN2, BIRC3, CAMK2G, CPT1A, FAM3D, GATM, GOLGA3, HDAC7, KIF1C, NUDCD3, PCIF1, PEG10, PIEZO2, PKM, POLR1A, PPIE, PSMF1, RHBDD1, TNRC6B, TRERF1, ZC3H12D, ZNF827

Column: 13148_2023_1447_MOESM1_ESM.docx-2-Nearby_Gene
Caption: Adult survivors of childhood cancer from the SJLIFE study [**1**]  Additional file 1. Supplementary Information
Genes (50): AARS1, ABCC12, ACIN1, ARID4A, C1QA, CDH17, CDKAL1, CELSR2, CYTH3, DAPK1, DEF8, DEPDC1B, ECE1, EXOC4, FCGR2B, FYCO1, GALK1, GJE1, GMDS, GPC5, GRB10, GRIA2, KAT7, LRP5, LTO1, MAPKBP1, MFNG, MLLT1, NABP1, NLN, PYHIN1, RAB44, RRP36, SBK3, SCARB1, SH3PXD2B, SHANK2, SLC25A29, SNX19, SRRM1, TCF20, TCF4, TLL2, TMBIM6, TRPM2, TRPM3, TULP3, VAMP5, VAV3, YAF2

Column: 13148_2023_1447_MOESM1_ESM.docx-3-Nearby_Gene
Caption: Adult survivors of childhood cancer from the SJLIFE study [**1**]  Additional file 1. Supplementary Information
Genes (11): ADCY3, BBX, CARD9, CDHR5, GRIA4, IFFO2, IL18RAP, MSI2, PIK3CG, SSBP3, ZNF891

Column: 13148_2023_1447_MOESM1_ESM.docx-4-Nearby_Gene
Caption: Adult survivors of childhood cancer from the SJLIFE study [**1**]  Additional file 1. Supplementary Information
Genes (41): ABCG1, ACSBG1, ANKRD13D, AXIN1, BIRC3, C1QA, CAMK2G, CAPN13, CPT1A, DAPK1, DEPDC1B, ECE1, EXOC4, FAM3D, GATM, GMDS, GOLGA3, GRIA4, HDAC7, KAT7, KIF1C, MAPKBP1, MFNG, NUDCD3, PCIF1, PEG10, PIEZO2, PKM, PPIE, PSMF1, RHBDD1, RMI2, SBK3, SCN4A, SRRM1, TCF20, TRERF1, TRPM3, TULP3, YAF2, ZC3H12D

Column: 13148_2023_1447_MOESM1_ESM.docx-5-Nearby_Gene
Caption: Adult survivors of childhood cancer from the SJLIFE study [**1**]  Additional file 1. Supplementary Information
Genes (38): ABCC12, ABCG1, ADCY3, AXIN2, BBX, BIRC3, C1QA, CARD9, CDHR5, CDK5RAP3, CLDN14, CPT1A, CYTH3, FAM3D, GALK1, GMDS, GRIA4, HSPA6, IL18RAP, KIF1C, KRTAP9-2, LRP5, MFNG, MLLT1, MSI2, NABP1, PEG10, PIEZO2, PKM, PPIE, PYHIN1, RRP36, SH3PXD2B, SNX19, SRRM1, SSBP3, TMBIM6, TRERF1

Column: 13148_2023_1447_MOESM1_ESM.docx-6-Gene_HGNC
Caption: Adult survivors of childhood cancer from the SJLIFE study [**1**]  Additional file 1. Supplementary Information
Genes (131): ABCG1, ADAM8, ADCY7, AKAP10, AKAP6, APOB, ARSG, BAIAP2, BCO2, BRD1, CALD1, CAP2, CBX5, CCDC141, CD7, CDH23, CDIP1, CHST11, CMIP, CMTM7, CNTN5, CPT1A, CTNNA2, DENND3, DENND4B, DGKZ, DHCR24, EDN2, ETS1, FAT3, GALNT2, GNG7, GRK6, GSE1, ICA1, IFFO1, INHBE, INPP5D, ISY1-RAB43, JARID2, KALRN, KANK2, KCNA3, KLF13, LDB1, LDLR, LFNG, MAGI1, MCM2, METTL8, MFAP3, MICAL2, MLLT1, MOB3B, MYO5C, NCDN, NFKBIE, NLRC5, NT5DC2, OSM, OXER1, P4HB, PACS2, PFKFB4, PHGDH, PHOSPHO1, PIEZO1, PIKFYVE, PITPNM2, PLAAT5, PLBD1, PLD4, PLXNA2, POR, PPP1R10, PRDM10, PRDM2, PSAP, PTPRD, PXN, RAB37, RALB, RASSF5, RCSD1, REEP4, RELT, RFC2, RHBDF2, RILP, RIN2, RIN3, RPS6KA2, SACS, SBF1, SCAF8, SFT2D3, SGCD, SINHCAF, SLAIN2, SLC16A3, SLC1A5, SLC25A13, SLC25A20, SLC41A1, SLC7A11, SLC8A1, SLC9A1, SQLE, SREBF1, SRF, STK11, STK32B, SYNGAP1, TANGO6, TBL2, THSD7B, TMEM132D, TNIP1, TRA2B, TRAF1, TRIB1, TRIO, TTLL11, TUBB, TXNIP, UFM1, VMP1, VPS25, WBP1L, ZBTB4, ZSCAN5B

Column: 13148_2023_1447_MOESM1_ESM.docx-7-Overlapping_Genes
Caption: Adult survivors of childhood cancer from the SJLIFE study [**1**]  Additional file 1. Supplementary Information
Genes (22): ABCG1, ATP2B2, AUTS2, AXIN1, BIRC3, CPT1A, DAPK1, ECE1, GMDS, GOLGA3, GPC5, HDAC7, LRP5, MAPKBP1, MLLT1, MTRFR, PCIF1, PSMF1, PYHIN1, SNX19, TLL2, TRERF1

Column: 13148_2023_Article_1447.nxml--Gene_Ensembl_ID; 13148_2023_Article_1447.nxml--Nearby_gene
Caption: DNAm level of lipid-associated CpGs and gene expression of their nearby genes, including HDAC7 (cg0162015**4**)  Significant associations between significant CpGs identified in blood lipid (exposure/outcome) EWAS among survivors of European ancestry and the expression of their nearby genes (FDR < 0.05)HDAC7AXIN2ECE1TRERF1TNRC6BMICU1NUDCD3NLNAKAP1LRP5
Genes (10): AKAP1, AXIN2, ECE1, HDAC7, LRP5, MICU1, NLN, NUDCD3, TNRC6B, TRERF1
